Gene lists read by software from the paper's tables and supplementary files (Rummagene). Names were converted to human gene symbols, whatever the organism studied; row order is not kept.

Genes (1797): PLXNA4, IER3IP1, ZFX, LTBP1, PDE4C, ARF6, UTP25, STXBP4, CFL2, LACTB, YIPF6, ARHGEF5, ZNF267, PALM2AKAP2, TGFBR3, CBFB, B4GALT1, PPFIA2, UNG, ATL3, B3GALT2, SACK1C, SCRG1, TGIF1, SEH1L, SNED1, MEDAG, THRA, WASF3, ITSN1, KDM6A, CCPG1, REV3L, SEPTIN8, PRSS35, ELOA, PAFAH1B1, BCAN, ADRA2A, ISM1, SEPTIN11, GMFB, CBX7, CAMK2N1, ANKRD50, JCHAIN, PTPRR, CTIF, ACSL4, VCL, NFIA, CHAC2, PMAIP1, CCDC178, PJA2, RAB4A, RHOBTB1, SHC4, VASN, SLC35B3, LRRC7, CDK14, AOX1, KLHL14, ZFPM2, RNF125, GNL3L, E2F3, TRPS1, SEMA3F, ITGBL1, DPP3, TMX1, AK2, SPTLC2, NIPSNAP3B, GTF3C2, SV2A, BNC2, GRIA3, PLXND1, KCNJ3, MLXIP, KDF1, GAPT, GDF10, DIP2C, CLPX, ZDHHC23, LNPEP, PDLIM5, ME1, ANGPTL4, MICALL1, UST, PRELP, TDRP, SLCO6A1, CCN4, WNT2B, SGPL1, XPNPEP2, DLAT, NTN1, CYP2U1, RIMKLB, ZNF655, PTPRG, RASL12, DACT1, CDCA7, SLC7A5, FAXDC2, TNS1, CAPN6, LGI1, AGPAT5, ANKRD44, CD1D, FOXF1, ANP32E, GUCY1A1, RAB11FIP2, ARHGEF6, PTGDR, DENND5B, HSD17B6, KRT222, CDYL, TBX18, SLC25A27, LRRC4C, TMEM98, CDC50A, ELN, EMCN, NAV2, CDC42SE1, ALKAL2, TRIL, AGRN, PLEKHA8, TMEM35A, KRTAP4-1, DCLK1, TIMELESS, PALMD, BICC1, RABGAP1L, MIX23, PARVA, BZW1, EZH2, FAM124B, OSBPL1A, NFIB, VEGFA, STARD13, ANTXR2, DPY19L1, PRKD3, SH3BGRL, PPP1CA, RAD51AP1, ZNF25, FGF1, ACTA2, RCAN2, PLN, MXD1, ARHGAP20, AHRR, FGF9, CPSF2, SEMA3E, ALAS2, HACD1, INPP4A, EPM2A, SLC24A3, CACNB2, IPO4, PPAT, PDGFRB, XPOT, TAP2, ACSL3, CDCA8, PIP4P2, DPY19L2, GPR161, WDR72, PHF10, DIPK2A, KCNMA1, CPT1A, ITGA9, CDK19, KITLG, MRGBP, CADM1, STON1, CRCT1, LRCH1, CAST, ITM2A, MMRN1, CELF2, SYNE1, SOX17, TYMS, KATNAL1, IDH1, ANO4, MIB1, SRPK1, NAALAD2, STK35, TCF4, CDS2, CREB3L1, TRMT9B, ALPK3, SYBU, GATM, MAPRE2, ZSCAN18, CD200R1, GTSE1, JPH2, LHFPL6, UBE2C, MAP2, DZIP3, PIGA, KLF9, PNP, TMEM209, IRAK1, ALDH1A1, RBM25, SMARCC1, RAN, SNAP25, GRIN2A, STEAP1, FZD6, ATP13A3, KCNN3, FOXM1, MAPK14, MICAL1, TMEM220, PBX3, CSE1L, DIPK2B, FZD4, DUSP3, KLHL7, SCRN3, SMOC2, TEK, EGR1, AJUBA, MATN2, COL4A2, SACS, UACA, CASK, ZBTB47, FMN2, SFRP1, CPED1, GPCPD1, MPZL1, RPS6KA2, TCEAL4, HEY2, DCN, COL1A1, DACH1, AUNIP, PTP4A1, DSP, FGF11, ETF1, PDE8B, YWHAZ, ZNF681, PI15, TRMT5, CAVIN2, GRSF1, SGIP1, NOL4, ADAM19, POLK, SNRK, JUN, FLRT2, NOTCH2, FRY, TRNP1, FAM13C, DACT3, ZNF521, P4HA1, NFIX, CSRNP3, FBN1, ERO1A, EEIG2, OLFM1, EPDR1, PDE1A, MMP12, EPB41L2, RCC2, TET3, CCNA2, SFRP4, PAQR8, FMO2, CREB3L2, ADRB1, CHMP4C, MYCT1, SRD5A1, KIF26A, PPTC7, CENPN, TCAIM, ATP13A2, NBN, SLC2A13, ENPP6, DNAJC12, RTL5, BORA, DIS3, PELO, TRIM6, GJC1, CERCAM, PIM1, CPPED1, CTTNBP2, PRKG1, ABI1, SINHCAF, DEPDC1B, TYSND1, FOXJ3, ANGPTL1, LMNB1, DNAH5, CALCRL, SLC1A2, LRIG1, NMT2, PARD6B, ABCA9, SEMA4B, PCDH7, DIRAS3, MOB1A, AS3MT, BAZ1A, EIF2B5, GTF2H5, LYPLA1, CCSAP, XYLT1, MAL2, MCOLN3, DNAJC5, CIAO2A, PRKAR2B, PRUNE2, HLF, NR2F2, DGAT1, LOX, MOCS2, PDE4D, ZNF423, FOXP1, ADAMTS5, OGN, FAM171A1, PURG, DSCC1, COL21A1, SLC22A17, FAM117A, GFPT2, OSGIN2, CPXM2, NUFIP2, LTAP1, STIL, FGF2, EZH1, SUN1, CCSER2, CCNF, PRKD1, SLC16A14, PCDH9, KCNK1, TCEAL3, GTPBP2, ITGA2, LYVE1, BAG4, ABCE1, BZW2, NOVA1, PGK1, DNM2, CASP3, NECTIN1, NTRK3, TMEM170A, AMOTL2, SH3BP5, GPR155, CNOT1, CORIN, RGS4, ANK2, SCN2B, HS2ST1, SKA3, GAB1, MAPK6, LDLRAD4, ARRB1, ABCA8, GRB10, MATR3, ISLR, COL4A3, ULK2, TSPYL2, AHI1, CKAP2L, SOD3, MYADM, TMBIM1, STXBP5L, DPY19L4, ARHGAP29, ARHGAP1, PPP3CB, HDAC4, GALNT15, TIA1, TNIP1, EMX2, SERF2, PARP12, ATP1B3, POF1B, COL8A1, RGS7BP, EDIL3, SLC7A1, MMP14, RPRD1A, RNFT1, MANEAL, NDFIP2, AXIN2, TACC1, NR4A1, GCH1, ST7L, MYT1, RAB23, GNAL, RAPGEF5, DDX21, PAM, ABI3BP, EML1, EXOC2, FERMT2, TGFB2, AXL, POLR2D, TFAP2A, NATD1, ENPP1, NTM, FBLN5, NELFCD, PDZD2, ANGPTL2, LIMS2, ACSM2A, LMNB2, SYDE1, SFMBT1, HSPE1, PNMA2, KBTBD12, PTGER3, PAPSS2, CCN1, EGR3, XRN1, CCN2, MEIS1, TEAD1, IGF1, PAPOLA, DNAJA4, PDK1, SLC30A9, STX3, IL1R1, TCEAL7, CALU, RELL1, LRATD1, OTUB2, DNAI7, CRISP3, DNM3, ATF5, MEOX1, MMP2, CERS6, RERG, PKD1, ZEB2, MPDZ, GLIS3, MAGI2, ARK2N, AP1AR, SIK3, FGFR3, H2AZ2, NREP, TSHZ3, G2E3, CCDC80, ENTPD1, AJAP1, PRTG, KIF11, PATL1, ITIH5, COL6A6, PFKFB4, BIRC5, MTCH2, SEC24A, COX11, ZNF662, ABCC8, VGLL3, FNBP1, LRRC32, TMTC1, NME5, LPAR4, DENR, EPB41L3, CLCN4, DOK5, LIFR, SERPINB2, CHD7, SDCBP2, SLC25A1, PRMT3, LPAR1, MS4A1, SSBP3, EBF3, BACE1, CILP, TLK1, MR1, LUM, NXPE3, DR1, COL3A1, NAB1, GASK1B, NUP153, BPTF, PCGF5, TMED5, CCDC93, CX3CL1, CACNA2D1, IRAK2, DPP4, GLRB, SNX5, PDE3B, STX2, EHBP1, ATP8B2, ADAMTSL1, CDH1, CSGALNACT1, ANKHD1, MAP3K2, GEM, RECK, STK24, PLAA, ISL2, VAMP1, LPP, NID2, FGF7, TCF7L1, SLC38A1, XIAP, UBE2K, SPRY1, HIF3A, DIPK1A, THSD4, CLU, PAPPA, MARS2, REEP1, SCD, GLI2, LRRC17, FSTL1, CD1E, TMEM54, DAAM2, GABBR1, TFRC, ZDHHC9, ARB2A, AKAP19, TLE3, JPH4, CACNA1D, HOXB8, GPR180, TMEM100, ARHGEF26, CCNE2, NAPG, CMIP, EME1, PNMA1, ITPR1, SELP, CD46, DLX1, HUNK, RAG1, UNC5C, KANSL1L, PTPRN2, IDE, PTCH1, SERPINB5, ARL5B, TTLL7, SOX5, NEXN, CEP126, HTR2C, ANKEF1, SEPTIN6, DORIP1, AGPAT3, IFT57, KANK2, STEAP3, HTRA3, GALNT13, AZIN1, CRYZ, ARHGEF10, BMERB1, DMD, ZDHHC13, ABCD3, LAMA4, HSPH1, TXNDC17, RNF180, TSLP, TSPAN14, EPB41L5, ZNF532, LRRC57, ITGB8, SPEG, FNIP2, KLF3, LAYN, RBPMS2, TMEM170B, RBM8A, TNFRSF10B, CYTH3, KIF22, PPP1R12B, XK, RIMBP2, TBX1, MYH10, KPNA1, KCNE4, HECTD2, HMGA1, WIPF3, TMEM64, SLC7A2, RIPOR2, RAD54L, QKI, ANKLE2, APOL6, GLIS2, CORO2B, HEG1, PTBP2, MTCL2, PSAT1, KIF23, ATRNL1, EDEM1, HILPDA, ZNF462, ACTC1, CAMSAP3, SOX4, EIF4EBP1, POLR1B, CRTAP, HIC1, FSCN1, CD47, SYNCRIP, SLC20A1, NAMPT, SOWAHA, BDNF, ASXL1, VDR, UBA6, USP18, LMO3, TTK, NAA50, PDE11A, TRAK2, NIPA1, C1QTNF7, ARL8B, KY, ADGRB3, ZC3HAV1, PCM1, PRKAA2, CAMK4, CENPK, SDR42E1, SRL, TSHZ1, BCL2L1, PABPC5, CABP1, MTFR1, TRPC1, ACSS3, CTNND1, CLCN3, FANCD2, ATP11B, SYNDIG1, ADH1C, MKX, NAA25, TSPOAP1, NFIC, AMOTL1, ABCA6, CEP112, PLIN2, MARCKS, PNMA8A, PDXDC1, PLAG1, NLGN1, RFC3, PDCD6, NUP58, ASB2, MEF2A, ATXN1, SMOC1, ROBO2, DEPDC1, HSPA12A, COL5A1, CEP55, CYYR1, TSC22D3, NUP210, G3BP2, JCAD, RPP38, ZBED4, POU6F1, MFAP3L, ARHGAP28, APOLD1, ATM, ADCY2, SSX2IP, BACH2, RHOBTB3, PELI2, CALHM5, KALRN, TMEM119, CELSR3, NCOA2, EFEMP1, RBM24, ADAMTS9, MAD2L1, TRIM11, RORB, ZNF146, SORBS2, COL1A2, ASPN, IGDCC4, SRSF11, TMEM68, SCARA5, DNAJB4, ANKDD1A, TMEFF2, TMEM177, MYOZ2, NDUFAF6, ADAM22, RDH10, CLIC5, EDNRA, SFRP2, PRICKLE1, SPAST, PPFIA1, CDH6, BRCA1, FBXO28, SSPN, ADGRL2, OAS3, CBX6, RHOJ, PLEKHF2, PEA15, DHX37, SF3B3, RARB, ATAD5, NPY1R, PHLDB1, CASP2, OTULIN, HPGDS, NFYB, SLC11A2, HMGCR, RSPO3, PIEZO2, CGNL1, SNRPD1, RAB35, KCNMB1, SCUBE3, ZNRF2, SHISA3, TMEM33, FOXP2, ST6GALNAC3, STOX2, RNF213, MSI2, OGT, GATA5, LRFN5, KANK4, MCM8, SLMAP, FOXC1, ARFGEF2, FYN, ZNF667, ERG, SSBP2, PLAGL1, DNA2, USP13, SIK1, RGS5, HTATIP2, BAG2, PEAK1, BEND3, HSPD1, GNAQ, PCDH10, LMOD1, BCKDHB, USP24, CADM2, PEDS1, TMEM200B, MTFP1, AKIRIN2, GPM6A, CRLS1, FAM110B, HK2, RUSC2, CTSK, TAB3, MGLL, PIP5K1B, TENT5B, IQGAP3, ELOVL4, ARHGAP24, GALNT14, EDN1, GULP1, MEIS2, IGSF11, TAFA5, PRKAG2, LMO2, GATA6, ABCC9, TMEM41B, WNT4, HSPG2, GSK3B, KLHL42, ACLY, ADAMTS3, RCOR1, NSD2, CPLX1, COA1, OTULINL, HACD4, PAGR1, SEPTIN7, PYGB, TP53RK, ZMYND11, RAD18, ARL3, CNN3, SH3D19, CDO1, PRRT2, FNDC5, SBK1, MTFR2, ATAD2, PTGIS, ADCY1, ATAT1, IGFBP5, PKM, JAZF1, RUNX1T1, XPO4, ATP10A, SEC61A1, FAM107A, HDAC2, MAPK13, CPD, NXN, NFYA, ADGRA2, CDH11, LATS2, SLC8A1, MAP3K3, KCNAB1, CDKN1A, E2F7, ADGRL4, SOBP, AFG2B, ZC3H12B, EPHA7, FMOD, SLC2A1, GPRASP2, ZBTB4, WSB2, FREM2, SHC2, SOCS6, UHRF1, CIBAR1, HMGCLL1, EDNRB, CPEB1, HDGF, TRAF4, GHR, NUDCD1, GPX8, JAM3, KLF5, SMC2, CHRDL1, SHE, NPHP1, AP1S2, LOXL3, ZNF677, PDE7B, ARHGEF4, TAL1, AFF3, PHLDA2, CRISPLD1, GREM2, CGGBP1, RFTN2, PGBD1, SRPK2, PTPRD, NOTCH4, ZNF536, TSPAN2, PTBP1, NAV1, RRAD, SZT2, PRDM16, ADM, CSNK1D, ZNF395, HINT3, FRMD8, RALGAPB, NEGR1, PDCD6IP, JPT1, EIF5A2, HNRNPC, CACHD1, ARHGEF9, MEST, SPARC, RAD51, ADAMTS8, SEMA3G, FAIM2, SPART, PTPRF, ZCCHC24, ACBD5, GNG2, PI16, SCN11A, SLC7A11, PCDH18, NFKBIZ, RBMS3, KDM5B, ELF4, SEMA6D, DUSP1, CBFA2T3, HOOK1, MYLK, SLC18A2, CCT2, SDC2, RASD2, PRTFDC1, GTF2IRD2, MSRB3, MMP16, PPP1R16B, TAP1, RFX7, SPON1, PLCB4, YARS1, GAP43, EVA1C, IL33, MFAP5, PSIP1, CYRIA, CELF6, MLLT10, ZNF135, USP46, PPP1R3C, QTRT2, WDR43, PERP, CYP1B1, TOR1AIP2, CDKN3, CH25H, PRRG4, GOPC, ATP2C1, NIP7, HLX, TRAF5, EID1, COL6A3, GREM1, KIAA0408, NDRG1, GPR146, IP6K2, XPO5, GCFC2, MTERF2, LARP4, METTL21A, ADAMTS6, HAPLN1, HOXA10, TNXB, MIS18A, PPP2R1B, ZNF273, SMC4, ACTR2, SERPINE2, RNASE4, GABPB1, SNX18, CLDN11, PPARGC1A, SCARA3, SLC16A2, RTKN2, C7, OR51E2, ZDHHC14, CYB5R4, P2RX1, LGALSL, CHN2, NDN, CNTN4, LRCH2, TM9SF4, SVEP1, HMGB3, POLQ, GXYLT2, THAP2, DKK2, ZNF385B, DZIP1, HABP4, MBNL1, GABBR2, SPTBN1, ISCU, PPM1A, ARAP2, ITGB4, KIFC2, HNRNPF, LAMB3, MITF, ZNF107, SERPINB8, MRAS, PRICKLE2, POSTN, PGM2, TPD52, PCGF3, RGL1, AGO2, CCDC50, RRM2, IL17RD, PBK, WDR17, DDAH1, MFNG, PIK3CA, GPD2, GINS1, ALDH1A2, AGFG1, PDGFC, ITGA10, HOXA11, PTK6, NCALD, NR5A2, NPHP3, PHACTR2, BICD1, CYP51A1, EPHA3, DIXDC1, CHRNA5, PABPC4L, ZEB1, RAP1A, TUBA1A, VSTM4, ADARB1, PHF20L1, VASH1, ARHGEF3, CNTNAP1, DPYSL2, IGSF9B, ADAMTSL3, ITCH, RBM39, ARHGAP39, CLIP4, STEAP4, NEIL3, KBTBD11, FIBIN, NEXMIF, SORBS1, CSNK1G1, HOXD10, RYR3, POGLUT3, AKAP12, BRI3BP, CYP39A1, AURKB, IL1RAP, SH3RF3, KIF13A, S1PR1, ADAM8, HHIP, HELZ2, LETM1, SYT11, SLC5A6, GPR183, ANKRD6, LEPR, CALD1, PER3, SGCD, FAT3, TXNDC15, RIOK3, DDX3X, PABIR2, NAP1L5, TGFBR1, RBM12, CAV1, MYBL2, TTBK2, PGGT1B, LARP4B, FZD5, SCYL2, USP53, STXBP1, C1QTNF3, LAMC1, TAF9B, ACAP2, MAP6, MAEL, GPC4, HTR2A, OSCP1, CREB5, GJB2, GLT8D1, PIGK, SLC12A6, MPL, TNC, ADD3, TSPAN7, NT5E, CD99, GID8, NTRK2, RPUSD3, GALNT1, DAB2, ELMOD1, YTHDF3, DSEL, MAP1A, PIP4K2A, FAM229B, SLC46A3, CORO1C, FRZB, PAK2, CTPS2, INPP5A, NOTCH3, AKT1S1, DLC1, PAX8, MN1, NCS1, COLEC12, SCN4B, ADAM17, S1PR3, MAP4, FZD10, ACTN1, PBXIP1, CLDND1, NFASC, POLE2, FAT4, PHLDB2, HNRNPA1, ANKRD29, DTNA, CDK7, ADCY9, TGFBR2, PBLD, SLC4A4, STK33, PROM1, TPM3, PRRX1, PRIMA1, GFUS, PUS7, TRIM59, POPDC1, SSR1, ESM1, NPAS2, PROS1, MSMO1, GPRC5B, PPP1R12A, SLC35G1, TLCD5, PLPP3, STEAP2, NOLC1, RBM43, PLPPR4, PTBP3, FABP3, DNAI4, KPNA2, SS18, NCAM1, ARSB, FGFR1, NOM1, SOCS2, TXNL1, NETO2, YEATS4, ITGA3, SPATS2L, DPYSL3, HMMR, IL17D, PLCL1, MTHFD1L, TMEM245, GNG12, ST6GAL1, PSMD12, PPM1K, MSRB2, SYNM, DLG2, SLC35F2, EGR2, CEP85L, ZNF704, LDB2, ST6GALNAC6, PTEN, FLT1, FZD7, CSNK2A1, LTBP2, E2F8, CD302, PLCXD3, SYNC, ETFRF1, VANGL1, EBF1, FBLN2, LAMC2, FBXO11, ICA1L, WIF1, SOX6, DKK3, PGM5, EZR, KCTD10, SLC25A15, TNFSF11, CDCP1, TRMT1L, MASP1, GNPNAT1, F13A1, NAA15, FBXO41, WFS1, RCC1, ATP1A2, CEP68, FOSL2, SMIM3, MPRIP, STAT1, ZNF217, KPNA4, AP1S1, MICU3, UBXN4, SYNPO2, PI4K2B, TCF21, UBE2I, KLHDC1, DEMA1, NAP1L2, SEPSECS, ARHGEF15, OSER1, RALA, ARL6IP6, PTGER2, PRPS2, LEF1, STAM2, TBC1D19, PPFIA4, PARM1, GEMIN7, ZNF804A, NR3C1, FYCO1, ANTXR1, MELK, KSR1, H2AX, LEFTY2, RASL11B, PKNOX2, IPO11, SPOP, BLCAP, DIRAS2, FNDC3B, KL, SYPL2, DNAJB5, PDGFRA, GALE, LRP8, ITGA11, GNAZ, NXT2, EGLN3, UBR5, TLN1, ESR1, HMCN1, AKAP13, CCND1, RHOB, RMND5A, MAP1B, MICAL2, PDLIM3, SCN3A, ABHD17C, CYRIB, KCNK3, NPFFR2, KCNQ4, CDKN1C, NRP2, MTHFD2, ELAVL1, HDAC9, TGOLN2, FBXO46, DNMT3A, UBALD2, SLC2A12, PTPN21, BAK1, SHISAL1, F11R, TENT5A, RAB9B, IVNS1ABP, TRIM24, JADE3, PDE5A, CNTNAP3, ACVR1B, THSD7A, ESRP1, MED14, C6, MRPL19, TGFBI, C3orf70, FBXO45, NR2C2, KIAA1210, MTA2, KLF2, FHL5, MAF, N4BP1, VEGFD, TLE4, TBL1XR1, YES1, CADPS, IDH3A, PCP4, TDRD6, COL16A1, LRRC1, YWHAE, ARHGEF39, CAP2, LHX6, GJA5, GPM6B, RNF150, GRIA2, ESYT2, MAMDC2, KCNT2, MTURN, TPM2, FAM43A, ZNF471, ANKS1B, TMOD1, CEBPG, PALLD, CCND2, MTARC2, MEF2C, PLCL2, MAP3K9, SSTR1, WDHD1, CAVIN1, RAB30, NKIRAS1, MZT1, RAB22A, OLFML1, BMPR1B, SMARCA4, BCL2, WIPF2, HGF, SKIDA1, STAC, JUP, MAP3K20, EFNA4, MAP7, TBC1D1, DMGDH, CREBRF, NKD1, MS4A2, JAM2, DQX1, ADGRL3, PDE3A, SP5, CA2, RGS6, HAS3, PHF19, CLIC4, COL15A1, ATP8B4, AMD1, TP53INP2, TOP2A, MACF1, TAGLN, SGCB, CLMP, FZD1, TUB, PTGFR, GRHL1, DIAPH3, GNL3, CYBRD1, LRR1, NBEA, MOXD1, ST3GAL3, PLK4, TIGAR, SYTL2, PLK1, CACNA1C, EMP1, APBB2, VCAN, PPP4R3A, PROSER2, ITGA1, SHANK3, DPT, PLSCR4, EFHC2, DMAC2L, TMTC4, PEX13, VXN, ZBED3, ZNF385D, PLPP1, SUSD5, OAF, ZNF529, PMP22, CAPN15, LBH, ENAH, NLGN3, NALF1, TPPP, NUP160, USP6NL, COLGALT2, VIM, SLC40A1, PRKCI, NUFIP1, KDM4B, NUP50, OXSR1, PALD1, IL16, CCDC71L, NIPA2, LRRC40, PID1, OCLN, RHBDF2, IRAG1, DRP2, EIF5, COL4A4, LRRK2, PROSER1, RIMS3, TMOD3, KRAS, MEOX2, RAB3IP, CDC42EP3, SLC16A3, SIX4, STX6, PCOLCE, BMP8B, GPC6, NLK, LDB3, ANGPT1, SLC13A3, CETN2, CD1C, BHLHE40, CLEC1A, MAP9, CDC25A, TMEM255A, PSMD3, FAM199X, PTPN14, HOMER1, PNISR, OSBPL5, KRT80, NAP1L3, RRAS2, LONRF2, CRHBP, CTSC, GALNT16, CKS1B, RCOR3, KREMEN1, DMPK, ATP1B2, GAS7, SLC30A7, OSBPL6, DOCK3, ARHGEF37, ARHGEF17, PLXNA1, AHCY, SPEF2, MYH11, GTF2I, FBXL7, ZXDB, BCL2L11, FLNC, GGCX, RAB10, APBA1, RSRC1, KCTD12, NIBAN1, CCDC121, ABCB1, COL13A1, MRPS25, NEK2, PCDHB15, ZHX3, CPM, SPRING1, FADD, FERMT1, MGAT4B, AP1G2, C1QTNF1, GNAO1, MYRIP, HRAS, KCNIP4, C1orf198, FKBP5, SUV39H2, RYR2, CLIC2, PKDCC, GNG7, PDK4, COL18A1, NAV3, KLHL5, ZBTB46, PRELID3B, PLEKHH2, DNAAF9
Column: IJC-150-374-s002.xlsx-Table_S5-Symbol_Gene
Caption: 2010. All patients had urothelial carcinoma, except for the patient B_AAN_27 (Tables S1 and **S2**)  Table S1 Patient demographic and clinico‐pathological data Table S2 Individual patient and sample information ‐ omics profiling of tissues Table S3 Results of differential analysis of mRNA abundance, raw and normalized data Table S4 Results of differential analysis of microRNA abundance, raw and normalized data Table S5 Integration of differential abundance results ‐ miRNA:mRNA Table S6 WES and RNAseq ‐ mutation and bulk sequencing parameter summary tables Table S7 WES results ‐ list of all somatic SBSs Table S8 WES data ‐ list of recurrent somatic SBSs Table S9 Oncogenes and tumor suppressor genes ‐ regulation and somatic SBS summary Table S10 Individual patient and sample information ‐ urinary miRNA profiling Table S11 Results of differential analysis of urinary microRNA abundance, raw and normalized data  Click here for additional data file

Paper: PMC8627473 (part 1 of 3)
